Paper: PMC12413084
Gene lists read by software from the paper's tables and supplementary files (Rummagene). Names were converted to human gene symbols, whatever the organism studied; row order is not kept.

Column: pcbi.1013395.s016.docx-0-Gene
Genes (25): TCERG1, IAPP, SAA1, HNRNPDL, MAPT, HNRNPA2B1, TFG, SOD1, RIPK1, TMEM106B, LECT2, SNCA, FUS, TTR, INS, HNRNPA1, TARDBP, PIK3R1, NUP98, PRNP, GCG, RIPK3, TAF15, B2M, APP
